Source: Rummagene, which extracts columns of genes from supplementary tables. Genes are given as human symbols even where the study used another organism, and not in the table's order.

Genes (1195): GP1BB, DNAJB1, LTB, CAP1, ATF7IP, UFC1, MACROH2A1, LCP2, ANP32B, ATF4, RAB27A, HMOX1, YPEL3, CTSW, CD63, PPIF, RTL5, COMMD3, NPM1, JAK1, HNRNPM, NDUFA1, CD48, GNAS, ANTXR2, ICAM3, CHI3L1, TMED2, CLEC17A, PDIA6, YBX3, TUBA4A, EEF2, KARS1, SF3B6, COX8A, PPP1R12A, SLC25A3, UQCRH, FLOT1, PPA1, AP3S1, ATP5PD, GGH, YWHAZ, PPDPF, RTRAF, OCIAD1, BCL2A1, GPX1, BST2, EIF3E, METRNL, DUSP2, RPL35, DKK3, IL7R, TMEM40, CCT2, ARPC1A, TMEM140, CYBA, VDAC1, MYO1F, TGIF1, CSF2RA, SCAND1, SH3RF2, MOB1A, MVP, WBP2, METAP2, NOP10, SON, FGGY, RPS17, PSMB9, CEBPB, NDUFB9, GRINA, LAMTOR2, SGMS1, IDI1, SERP1, EFHD2, CRYL1, MXD1, ANXA6, RUNX1, TLN1, CALR, SPIB, CBX3, PTEN, SELENOK, KLF4, RPL8, SEPTIN6, TMEM63A, LBH, ETF1, EEF1G, ACTB, LAT, CDS2, GCNT2, VASP, CST7, DOCK11, CSF1R, MICOS10, CYTIP, ACTR2, PTPRCAP, SFT2D1, GPR35, HNRNPAB, NAPSA, MCTP2, ISOC2, SRP19, SNF8, SOD1, TOX, RNH1, BTG2, SYNGR2, H4C16, SRSF2, LYST, PPP1R18, ELL, PLEK, SUCLG2, IFNGR2, RPS6KA2, TOP1, CLEC12A, GCSAML, IRF7, NDUFB4, MCUB, VAPA, CTSS, GSTP1, FGR, RAD23A, AIF1, CDH1, IMPDH2, BLVRA, GNB1, EIF5A, WDR1, PGAM1, NAP1L1, ITGA2B, ACTR3, ZSWIM6, IL18, SLC2A6, YWHAH, ENO1, RNASEK, ELANE, GM2A, PTGES3, DDX5, SPNS1, MYO1G, HERPUD1, SRRM2, POR, TMBIM4, HYPK, DDX60, IER2, CALD1, RPS16, UBALD2, PPP1R2, DDOST, COX4I1, EHD1, SLC40A1, IMPA2, ATP5F1D, ALOX5AP, CD58, BIN2, CAMK2N1, NAMPT, TMEM156, AFF3, CSRNP1, PCBP2, ABRACL, FAM177A1, GRB2, PTGDS, UCP2, TRAF3IP3, SRP14, MTDH, GBP1, H1-2, RPS21, PADI2, RPL38, BRI3, PGD, PSMD8, MARCKSL1, MT-CO3, RAB37, ARL8B, GABARAP, PSMB2, LDHA, HSP90AA1, HNRNPK, SSR2, ACKR3, CDKN1A, GNAI2, ACSL3, ANXA5, TACC1, SH2D1A, PLBD1, PRKX, SAT1, ITGB2, JPT1, TPI1, RPL19, RPS15A, CYRIB, CST3, ZFP36L2, SERPINB10, ERH, EIF3I, RASA3, ARHGDIA, SELENOS, DBNL, MAML3, PIM1, RORA, SLBP, EWSR1, MYH9, TALDO1, H1-3, RPS27A, UNC93B1, RPL27, CYC1, ELOVL1, MEFV, DYNLRB1, DBI, HNRNPA2B1, ADD3, EVL, MZT2B, RGS18, CCPG1, B2M, RPL23A, PPP1R15A, SET, LY6G6F, FBXL5, RPL12, OST4, XBP1, RBM8A, CD52, HCK, ABTB1, TERF2IP, MS4A1, GADD45A, CSTB, ARL6IP1, COMT, ROMO1, ELOA, FCER1G, CAPZA1, FOSB, TREM1, PDCD4, SUMO1, LGALS1, STX7, ZNF865, CAPZB, DCTN4, FGL2, HSPA1B, MT-CO2, NCOR1, XPO6, RHOG, TLR4, CLIC5, FYB1, RPN1, HLA-DRA, HNRNPD, BCL3, SEPTIN7, BCL6B, BZW1, DMRTC2, ABI3, NDUFA8, NDUFA13, MAP2K3, EPB41, SOAT1, GZMK, TMEM97, MCL1, JAML, NACA, ASAH1, ECM1, PPIP5K2, RPL32, ZFP36, TAGAP, POLR1D, ZFP36L1, UBE2I, TBXAS1, SART1, CAMK4, PPP1CB, PRKCB, SEPTIN1, POM121L2, SYPL1, FEM1C, RTN3, PLD4, LILRA4, IL1RN, ITGB1, RAB8B, RALA, RPL22, VIM, COXFA4, DCTN6, SORL1, NDUFS5, IFT57, RPS18, GRP, HSPA5, ATP6V0E1, MMP9, CD19, COX17, TPT1, SELPLG, SELENOF, NADSYN1, DEGS1, RPL13, NEXN, CDC42, AUH, NFKBIZ, ZAP70, TMEM154, RPS5, TNFRSF1A, PHLDA2, CD47, CD44, PCMT1, CLDND1, IL1A, SERPINB9, CD69, NDUFB1, SLC7A2, ATP5F1B, TUBB2A, ILK, DSTN, MPIG6B, RNPS1, IL16, PNPLA2, LUC7L2, H2AZ2, RSU1, GLIPR2, NDUFB11, ECE1, GLUL, SYNE1, PLAU, SPI1, NRGN, RPS20, AP2M1, PSMB1, RPL24, CD53, SCPEP1, IL32, CX3CR1, PGLYRP1, LAMP1, EIF1B, SRSF9, CD81, PTMS, IFI6, FLNA, AREG, PREX1, CD99, H1-4, MT-ND4, NAPA, CCND3, CFD, STAT1, CAPNS1, LEPROTL1, IRF8, ODC1, RPS3A, LRRC23, DUSP26, SUSD6, UBB, CTSB, EEF1B2, MBOAT1, S100A6, JUND, TIMP2, EMP3, PHB2, GRK6, PDLIM1, CERS1, HACD4, CD164, RIPOR2, C5AR1, EIF4B, COP1, EEF1D, MATR3, MYD88, CD300E, SGSH, CEP85, PTPRE, SRI, H3-3B, SRGN, ELOB, CD3E, IFI27L2, FCRLA, TRA2B, LRRFIP1, AZIN1, TSC22D3, UBL7, PSMB4, BLNK, GAPDH, CD83, GADD45B, NOP53, RASSF5, COX5B, OAZ1, COPZ1, NDUFB8, G0S2, COPS9, SEC61A1, CD2, SAP18, CD27, SKAP1, HSPE1, RNASET2, EIF3F, POMP, RPL36, CFP, KLF10, ACP3, HCLS1, ST3GAL4, LGALS9, RGCC, CD300LF, EIF3L, RPLP0, CSF3R, CANT1, FRY, UBE2D3, MAN2B1, DENND5A, CYTH4, GNG5B, SEPTIN11, LAP3, DOCK8, CAMP, SERF2, ID2, BIRC3, SELENOW, GP9, NELFCD, PKN1, CCL4, ITGA4, HIGD2A, SNRPD2, CRLF3, LBHD1, SSR4, UQCR10, CD247, ATP5ME, TMED9, EDF1, SCARB1, S100A12, PPP1R10, RPS29, ARPC3, CEBPD, CAST, CPA3, RBMX, EMB, CORO1A, HNRNPDL, TMC8, PRKCA, ABCA1, ATP5PB, MT-CYB, TSPAN3, SELENOT, CNBP, EIF4E3, VCP, PSME1, ORAI2, PRKCI, POU2AF1, RPS3, RNF167, TAF10, ITM2B, CHMP4B, GZMB, TRAM1, MRPL52, TNFRSF1B, ITGB3, SWAP70, TXNDC17, NME2, MBP, CHPT1, CASP4, TCIRG1, ANXA2, TKT, MAPK13, STX3, CCDC85B, SOD2, ATP6AP1, PSIP1, SMIM11, SNRPD3, RPL7A, NFAM1, GNB2, RTF2, IL13RA1, SH3KBP1, NOTCH2, KIF2A, SARAF, M6PR, TMSB10, AIG1, UQCRQ, TCF4, RPLP2, JMJD6, ATP5MG, PIAS1, RESF1, TMEM147, MYL6, NPDC1, TPM4, EIF4EBP1, NUCKS1, BCL11A, IER3, SSR3, ALYREF, CHD7, NHERF2, HMGN1, CSRP1, FIS1, NAA10, DDIT4, COX7A2, SNURF, HEXB, FTH1, PTBP3, PMAIP1, TMEM123, JUN, CD3D, COX5A, H1-0, IKZF2, UBA52, DYNLL1, PDIA3, TMEM258, EIF3D, ATP5F1C, U2AF1, LEF1, VWF, LAMTOR1, CD79B, ITGB7, ATP5MC2, S100A9, CNN2, SNX10, RAC1, RPL15, KLHL3, CD37, TMBIM6, CD8A, STK4, ARPC4, AVIL, HP, YWHAB, BNIP2, CHN2, SATB1, ATP5MC3, RAN, COX6A1, PFN1, MANF, TLE5, ATP5F1A, GRAMD1A, DUSP5, FGD4, SH3GLB1, R3HDM4, S100A10, PABPN1, TUBB1, FAU, TWF2, PCBP1, TSPAN13, MRPS6, ALDOA, RACK1, PA2G4, ZFAND5, GPCPD1, HINT1, CAVIN2, LSM14A, TMA7, LRPAP1, SEPTIN9, PSTPIP1, RRBP1, CMTM8, PRDX6, TOMM6, SPINT2, MTMR12, LXN, LMAN2, ACTG1, TRAT1, DEK, MYL9, CYTH1, RPS26, PTPN6, TUBB4B, SPCS1, QPCTL, RABAC1, TMEM134, NDUFA12, TBC1D1, MGAT1, SLC71A2, IFITM1, CLEC7A, LSP1, ADGRE5, NPC2, FCMR, EPC1, WARS1, PTGS1, IL2RG, COX6B1, CARHSP1, CARD19, BCAS4, GP1BA, RPL23, CD7, ADAM19, RBX1, CXCL8, RGS2, CMA1, ADAM8, CCR5, SELL, FCER1A, IDO1, RPS8, LYN, CTSZ, TCEA1, FOS, CAPG, MYL12A, APP, SGK1, RPL29, SAMHD1, ARHGAP9, CLIC4, PLCL2, IFRD1, TXNIP, CHCHD10, STK17B, SEC61G, RASGEF1B, FMNL1, ADI1, OSM, SF3B1, ARRB2, MSRB1, GMFG, TMOD3, ARPC5, DAP, IRF5, PEPD, UBE2S, EGLN3, UQCRFS1, ENSA, NGLY1, PLAUR, LTF, SLC2A3, FNBP1, MYDGF, AUP1, HDC, OGFRL1, RPL5, CPD, PXN, CFL1, CALM2, RPL9, ESAM, RPS10, MT-CO1, EMD, SDF4, RPL13A, RUNX2, EPSTI1, S100A4, PRDX5, NCF1, PTP4A1, PAXX, RAB11A, GATA2, ATP6V1B2, DPM3, RHOA, NUCLEOLIN, VAMP8, KLF2, RGS19, CA8, BNIP3L, PICALM, HNRNPC, HSPA8, STK24, CCNL1, CCL5, DDX3X, NUCB1, ARPC2, RPS28, TRMT112, GABARAPL2, CALM1, RPL3, PTMA, PLEK2, CAMK2A, MPP1, S100A11, EIF3G, CD28, DOCK5, GALNT2, CIB1, MRPL20, MUSTN1, DAD1, VDAC2, SYTL3, AGBL4, FES, MDM2, CD86, SLC25A5, ARL6IP5, DENND6A, HNRNPU, BTG1, RPL36AL, SPN, CPEB2, DNAJC3, LIMD2, SH3BP2, MORF4L1, IFI30, RNASE6, RPA3, MT-ATP8, OSTF1, SUN2, ARF1, FAM117A, ATP6V1G1, GPI, VPS29, SYTL1, CACYBP, SRSF10, TEX14, B4GALT3, TPM3, ECHS1, TUBB, RALGPS2, RPL22L1, RPL26, CRIP1, HOPX, SUB1, BHLHE40, RAP1A, TCF7, HNRNPL, PSMA7, EIF1, DUSP1, IRF1, ADGRG3, TMEM35B, PRKAG2, HMGB2, TIMP1, KLF6, TBC1D9B, PTPRC, CD46, MAPRE2, RPL4, RBPJ, SLC44A2, HMGB1, GNG11, SNRPB, RPS9, BBLN, LCP1, CD24, EZR, VCAN, UQCR11, RPL31, PGK1, S100A8, GAB2, LCK, SMS, VAT1, FKBP1A, PNISR, PGLS, SLC15A4, CELF2, FXYD7, ETS1, RILPL2, TAGLN2, CMTM6, LRMDA, PPIB, BCAP31, SAMSN1, PLIN2, TREML1, COX7C, CLEC2D, CTSE, RSRC1, PRXL2A, SNX3, EIF4G2, PPP1CA, UQCRB, CD9, RAD9A, RPL10A, PHACTR1, RPL34, CLIC1, ST6GALNAC4, RAB2A, MYH10, BSG, UPP1, JUNB, GNG2, TRIR, CTSC, SP100, GNA15, STMP1, USF1, SLC25A6, CLTA, GTF2B, NR4A1, NFE2L2, CALM3, RPS12, RPS2, ANXA1, TGFBI, KRTCAP2, PYCARD, PLP2, RSRC2, CD79A, ACTN1, LTB4R, TSPO, LAPTM5, EGR1, HCST, UBL5, MTURN, RPS11, ECH1, CTSD, ZEB2, SERPINB1, HNRNPA3, PPBP, FERMT3, GDI2, EIF3H, ANXA11, NEDD8, RPS6, CHCHD2, CORO1B, PSMA3, YWHAQ, GNG10, MT-ND3, SFPQ, PRELID1, CDKN2D, SEC61B, ATP5PO, CYSTM1, TRAPPC5, LY6E, S1PR1, PSMA2, CMTM3, MDH1, ANP32A, NDUFC2, EIF5, MT-ND1, PIK3R5, RPL10, SIGIRR, NINJ1, P4HB, SERBP1, ZYX, CD55, RALY, ARF6, HPGD, TNFAIP3, PRELID3B, SRSF7, MT-ND2, TESC, RAC2, MARCKS, CNPY3, DTNBP1, CD5, UGCG, RALGAPA2, CYB5R4, RPL6, ATP6V0C, SHISA5, HES1, SRSF3, CXCR4, DAZAP2, RFLNB, SLCO3A1, CD4, TPM1, ITK, EIF2S3B, REEP5, MARCHF2, CANX, NME1, METTL9, ZNF706, POLR2L, CYBB, RABGAP1L, CSNK2B, PFDN5, SLC66A3, EVI2B, HSD17B12, IQGAP1, GSAP, BUD23, IL18RAP, MIF, PHLDA1, ADK, MGARP, PSAP, MAP4K1, CD8B, PIGS, IDH2, LGALS3, COX7A2L, KCNA3, FYN, ATP6V0B, NFKBIA, NDUFA3, SRSF5, GPSM3, PIP4K2A, YBX1, ARHGDIB, DNASE1, PTPN1, SQSTM1, STMN1, ATP5PF, REXO2, GIMAP6, TMEM14C, TXN, MEF2C, PRDX1, RPS23, CTSH, HPD, ATP5IF1, RPL18, MOGAT1, TYROBP, CASS4, ARHGAP24, GRN, TRG, ARGLU1, RPL17, IL17RA, ADSS2, SASH3, GIMAP5, PTPN18, PABPC1, BTF3, TMEM109, PDE4B, LCN2, ARAP2, ATP5MJ, HM13, KRTDAP, IFI16, SPCS3, IL1B, ATP5MF, CSF2RB, ZNF414, MMP1, RPN2, EIF3K, PNRC1, SF3B5, C11orf24, COTL1, NCF4, MS4A2, HSP90B1, EIF4A1, RGS10, SRRM1, CCDC50, ARHGAP15, SEM1, MT-ATP6, LITAF, IFITM5, FAM107B, GUK1, SNTB1, GPR183, TUBA1A, MSN, RAP1B, DNAJA1, NKG7, VSIR, KDELR2, USP3
Column: media-2.xlsx-Sheet1-gene

Genes (519): ANXA6, EZR, SAMHD1, LAP3, SELENOH, PDCD4, ADAM19, SLC25A5, COPZ1, IER2, CD37, KCNA3, NACA, SF3B1, ENSA, BBLN, CALM3, HNRNPDL, RHOG, TAP2, ATP5F1B, EIF3H, RPS21, RESF1, FOS, SELPLG, BZW1, ATP5F1C, DBI, ARF6, RIPOR2, CAPNS1, OAZ1, DKK3, HSP90B1, EEF2, DYNLL1, SLC25A6, PRELID1, NDUFB7, CALM2, SEPTIN6, DDX3X, RPS18, COTL1, RPN1, EIF3L, ARL8B, SERF2, MDH1, RPL19, NDUFA12, CNN2, RTL5, UCP2, GAPDH, IL16, CLIC1, PPP1R12A, CD5, GMFG, ANP32A, CLDND1, RAB37, JPT1, RPL15, PFN1, JAK1, RPS17, NKG7, VSIR, IFITM5, COX6B1, HMGN1, RPL34, AUP1, CELF2, S100A4, ANP32B, EIF4A2, PTPRCAP, ACTB, CMA1, TUBA1A, MYL12A, FGL2, CX3CR1, TMEM123, PMAIP1, PRDX5, RPS3, TWF2, GNAS, CAP1, RPL13, EPB41L2, EEF1B2, BNIP2, TMBIM6, RPL36, ETS1, RNASEK, CMTM6, DMRTC2, SPN, CD79A, SFT2D1, COX7A2, UBALD2, ICAM2, TMEM156, IL7R, ACTG1, IDO1, SELENOF, ABI3, TRIR, UBE2D3, KLRD1, RPL27, SPCS1, PSENEN, JUND, TSPAN3, PTPN18, RPL22L1, AFF3, IFI27L2, CAPG, TEX14, LY6E, DAD1, ZFP36, SLC7A2, ARAP2, IKZF2, STK17B, CFL1, RAN, PABPC1, TSPAN13, PSMD13, CSNK2B, TCF7, LEF1, HSD17B12, RNH1, RPL31, ACTN1, SRSF5, RBM8A, CD3D, CAST, TXNDC17, ATRX, S100A6, NDUFB8, NDFIP1, VAMP8, MSN, RPS15A, B2M, JAML, LGALS1, RPS27A, EPSTI1, CD27, CD69, MDH2, BTG1, UBB, NAA10, RPL32, PLCL2, EIF1, H2AZ2, TLE5, BCAP31, RPL35, DENND6A, ARL6IP5, KRTCAP2, SEPTIN1, CST7, RPS5, PNRC1, SUB1, ACTR2, CD8A, PCBP2, ST3GAL4, GPR35, ARHGDIB, CD247, RPS12, RHOA, ZFP36L2, GPX1, SH2D1A, MCL1, ARPC2, LGALS9, CD2, APBB1IP, TSC22D3, ZAP70, MAPRE2, PPA1, RPL7A, TMC8, IFI16, ELOA, PSMB9, CDK2AP2, CCNL1, DUSP1, SEPTIN9, RABAC1, TUBA4A, CD44, SHISA5, CYBA, PRKAR1A, CDK5RAP3, PAXX, RAB7A, SASH3, TRMT112, MYH10, PIGS, CEP85, ZGPAT, PSMB2, TESC, COXFA4, CANT1, PPP2R1A, CORO1A, TUBB4B, UBE2L6, PCBP1, MARCKSL1, MYL6, BSG, PLP2, MT-ND3, CCR5, DAP3, DYNLRB1, CLEC2D, RPS20, SRSF10, CD63, SATB1, REXO2, RPL6, SERPINB9, TPM3, HMGB2, PSIP1, TRG, ATP5MF, EIF3K, YWHAB, ATP5F1A, NONO, PTOV1, PTBP3, LRRFIP1, ARPC4, EMP3, ID2, KRTDAP, RPL24, FYN, FAU, CD99, RPS10, HERPUD1, CD28, STMN1, CDC42, EPC1, UBA52, CCDC85B, TMSB10, NOP10, POLR3GL, SP100, ATP5PD, ZNF865, ANXA1, ACP3, GZMB, RPL3, SPINT2, CAT, USF1, FNBP1, POMP, CCL5, ISG15, YWHAQ, CXCR4, ARPC1A, COX5B, RAB27A, CALM1, RPS3A, RPL38, PRF1, U2AF1, RPS28, SQSTM1, NDUFB11, TPI1, SLBP, RALY, GNB2, MGARP, SELENOW, ACTR3, NHERF1, GNAI2, ITGB2, DPM3, TSPO, MT-CO1, FKBP1A, POLR1D, SSR4, COX7A2L, UQCRB, ARF1, ENO1, GIMAP6, ZFP36L1, LBH, RPL10A, CCL4, ATP5MC3, STK4, CRIP1, ABRACL, MKRN1, ARGLU1, MT-CYB, RAC2, ARHGDIA, RPL9, CD8B, RPS16, PSMD8, TMEM134, YWHAZ, CMTM3, TUBB, LCK, CTSD, RSRC2, GNG5B, ATP6V0E1, BTG2, RPL12, GRP, CD7, TRAT1, NFKBIA, RPL18, KLF2, CTSW, RPL5, SRGN, CCND3, GRK6, TMEM35B, DUSP2, ZEB2, VDAC2, PPP1R2, SELL, RPLP0, IL32, CALR, RAD9A, MYO1G, PPDPF, FAM117A, EIF4A1, EEF1G, HNRNPAB, CD3E, LDHA, RPL23, RPL8, RPS11, RPLP2, CD160, HCLS1, LSM14A, LCP1, PDE4B, CD81, EIF3I, RPS23, RSRC1, EIF4B, CHMP4B, MYO1F, SELENOT, TOX, PITPNA, LXN, TBC1D9B, S100A10, CYRIB, GIMAP5, RPS8, GSTP1, H1-2, ANXA2, KLF6, ARRB2, CD4, TAGLN2, LGALS3, WDR1, CIB1, RPL17, RBMX, ARHGEF3, HCST, SRRM2, CD2BP2, GUK1, HSPA1B, CST3, GPCPD1, RPS6, SEC61B, HINT1, IFI6, LSP1, RPL4, ITGA4, EEF1D, CD164, IFITM1, ZC3H11A, LTB, RPL22, ITGB1, TBX21, NDUFA3, SEPTIN2, TNFAIP3, BIN2, TXN, OSTF1, SIGIRR, RAP1A, ARPC5, RAP1B, RGS19, PSME2, RABGAP1L, FIS1, ATP5F1D, SMS, CD52, RPS26, TPT1, TXNIP, MIEN1, RTRAF, S100A11, SRP14, PPP1R18, TAGAP, GZMK, RORA, SON, CERS1, CARD19, HLA-DRA, JUNB, HSPA8, FXYD7, RACK1, KLHL3, VIM, GLIPR2, PNISR, ARPC3, TCEAL3, TMBIM4, RGS2, PTGDR, EPB41, PPP1CA, HOPX, SMAP2, CAPZA1, ATP5IF1, ALDOA, RGCC, PGLS, PGK1, GBP1, RPL29, MPST, EFHD2, ADGRE5, SAT1, PSME1, ITM2B, NOP53, MATR3, ADK
Column: media-4.xlsx-Sheet1-gene

Genes (609): RACK1, ITGA4, MT-CO3, HOPX, COX5B, MBNL1, MT-CO2, NFKBIA, DPM3, SPCS1, CD8A, CST3, LDHA, ANXA1, MPST, NCOR1, ITGB1, TPM4, ATP5PD, ADGRE5, TNFRSF18, GIMAP6, NDUFB9, PSMB1, NDUFA3, SLA, DEK, LXN, TXN, BCL2A1, EFHD2, POMP, ZNF831, ARPC5, RPS15A, MT-ND3, PTPRCAP, ANXA2, MDH1, CD81, SFT2D1, BTG2, PDE4B, RAB27A, MT-ATP6, CD37, OAZ1, ROMO1, JUNB, DBI, UBE2B, PSMA3, CD247, JAK1, RSU1, FUS, PRDX1, MAPRE2, PHLDA2, PNISR, UQCRB, ACTB, DAD1, SYTL1, IL7R, MORF4L1, RGCC, TXNDC17, SUB1, AUP1, PGK1, FGL2, GLO1, ATP5PB, IFI27L2, PFKP, RAB11B, LEF1, ARAP2, GPSM3, S100A10, OTUD5, GPR183, RPA3, MYO1G, IDO1, PSAP, VDAC2, ZFP36L2, CEP85, S100A11, BIN2, SYTL3, BTF3, KHDRBS3, TGIF1, ARPC4, GLIPR1, EIF1, SH3BP1, POLR1D, UBALD2, DNAJC25, PTPN1, MT-ND2, NDUFA2, PSMA2, RHOG, PTMS, ORAI2, GNG5B, RPL5, SON, TAPBPL, SCART1, SLBP, SOCS1, ZFP36L1, RAB5A, SELENOW, RIPOR2, MATR3, COX6B1, HMGB2, LBH, HNRNPC, IL32, SERPINB9, NKG7, ATP6V1G1, ATP6V0E1, VAMP8, CNBP, PTPRE, RNPS1, GUK1, COXFA4, GLUD1, GAPDH, IDH2, CMTM6, LCK, AQP3, SLC2A3, SGK1, RPL13, CXCR4, MYD88, REXO2, CAST, TNFRSF25, PFN1, FABP5, EIF4A2, PGAM1, ISG20, SERPINB1, PA2G4, PCBP2, SF3B1, RTL5, CLIC1, IFNGR1, PPP1CA, POLR3GL, ARF1, CALM3, SOD1, TAX1BP1, ADAM19, LCP2, SRSF9, COPZ1, SEPTIN11, LGALS1, PSMD8, EIF3L, ATP2B4, PMAIP1, SHISA5, MYL12A, ATP5F1A, CYBA, MT-CYB, EIF4B, RSRC2, CCDC85B, TRAM1, CD27, ANP32B, CD164, SELPLG, MCUB, KRTDAP, GZMB, HSP90B1, ENSA, DDX3X, TEX14, IER3IP1, ALDOA, H2AZ2, GBP1, CERS1, CD69, ADI1, PSAT1, HMGN3, CAPZA1, PRELID3B, JPT1, ACTG1, RPL4, STK17B, CEND1, CD28, SRSF11, OCIAD2, BUD23, CLEC2D, RGS1, ITGB2, CAPZB, BBLN, SLC25A5, FYN, ARHGAP4, IL2RG, PPP1R2, ST3GAL4, RGS2, HERPUD1, ACTR2, RORA, CALM2, ARHGDIA, LMNA, GSDMD, GRP, INPP4B, COTL1, YBX3, ESYT1, CD63, EIF5A, PFDN5, ZAP70, PSMA6, ATP5IF1, TMEM258, EZR, KLF2, MOB3A, BTG1, CIB1, SYNGR2, ARL6IP5, PLSCR3, SEC61B, UCP2, RPS16, HNRNPL, ENO1, RPL31, PTPN18, GPR35, SRP19, TMEM14C, CAPN2, FIBP, HSPE1, ACTR3, HINT1, CTSW, ZGPAT, PLP2, LGALS3, CANT1, TIMP1, POLR1H, FLT3LG, MACF1, IRF1, TMEM147, HSP90AA1, MCL1, COA8, UQCRH, UFC1, PITPNA, PPP1R10, CMTM3, PSMB4, CD3D, BSG, LAT, SRI, HCST, CISH, EIF3F, CRYBG1, LCP1, PSMB6, ATP1B3, NDUFA13, HSPA8, ARL6IP1, ELK3, CD47, COPS9, GLIPR2, ARHGDIB, UQCRFS1, CITED4, RPS3A, TMEM123, PLBD1, TEX264, MYL6, FAM89B, RPL17, RPL6, TPM3, RAP1B, HNRNPAB, REEP5, CLDND1, CD5, GNAI2, EIF1B, ARRB2, DDX5, CD79A, REX1BD, MRPL20, OPTN, PSENEN, RNH1, ATP6V0C, RPS17, PPP1R18, EEF1D, HLA-DRA, FTH1, CRIP1, NDUFA12, ATP5ME, BZW1, UHRF2, CD40LG, SPCS3, RESF1, KARS1, AP2S1, RAC2, NDUFB7, SRP14, ATP5F1B, CFL1, CAP1, ARID5B, TMSB10, CD7, RBMX, CTSC, TERF2IP, RPS2, PDCD6, PIM1, MANF, PSMA7, PPP1R12A, RPS21, EIF2S2, TUBB4B, ADD3, TUBA4A, EPB41, ETS1, GPX1, LAP3, SRSF5, MT-ND1, CDC25B, SKAP1, ITM2B, KLHL3, UBA52, SRRM2, ATP5F1C, TMEM134, TMBIM6, IL26, PDCD4, TALDO1, RPL8, STAT1, CAPNS1, MFF, DENND6A, B2M, NDUFB1, PRDX6, TMBIM4, TRA2B, CALR, MDH2, JUND, YPEL3, HMGB1, DYNLL1, SDF4, KLF6, SEC11A, IFI6, PAXX, CAPG, ARPC3, CAMK4, MT-ND5, TAGAP, BHLHE40, CD2, SPN, YWHAQ, KRTCAP2, EML4, TSPO, PDIA6, TWF2, SP100, PPDPF, ZFP36, KCNA3, CLTA, MT-ATP8, INTU, UQCR11, IRF5, STMN3, NPDC1, PTPRC, CTSA, CD8B, SLC25A6, SH2D2A, SLC7A2, RPS26, ARPC2, RPS3, H1-2, PRELID1, GSTP1, COX5A, TRIR, OSTF1, SNX3, WAS, ATP5MC3, POLR2L, RABAC1, CD52, STK4, ANKRD12, S100A4, FHL2, NAA10, GNG13, BCAS4, ARGLU1, HCLS1, CELF2, TUBB, EIF3G, ARHGAP15, FUT7, EMP3, S1PR1, RGS19, ANXA6, PRDX5, GZMA, RNF167, TNFAIP3, DUSP1, DNAJC3, ST6GALNAC4, RPS5, BLK, CST7, DYNLRB1, ELOA, CXCR3, KLRB1, TSC22D3, TPI1, PPA1, TUBA1A, CD44, NTAN1, LTB, RPS27A, EVL, NDUFB11, CMA1, RTN3, TMED2, SLC66A3, VIM, PIGS, JAML, ECHS1, CORO1A, ARF6, SRSF7, NUCB1, ST3GAL5, LAMP1, PNRC1, NME2, TXNIP, ETFA, RPLP0, TRG, NDFIP1, CD58, TNFAIP8, BNIP2, SFPQ, ZNF414, RAN, KLRF1, ITGB7, PTP4A1, TMEM156, FOS, SEPTIN1, COX8A, MAP2K1, VPS28, MT-CO1, CD4, RUNX2, RPL36AL, BCAP31, CD3E, DUS1L, RPS12, TRAT1, CD99, WARS1, SLC25A3, CCNL1, SF3B5, MTDH, MIF, SELENOK, LSP1, S100A6, SCAMP2, TLE5, DPY30, STMN1, COX7A2, TCF7, GIMAP5, WDR1, SELL, PSME2, MT-ND4, MKKS, MGARP, PDIA3, UBE2I, HSPA5, SEC62, ELOC, TSTD1, ANXA5, ID2, SEM1, CMTM8, RTRAF, SH2D1A, DUSP2, PTPN7, IER2, HNRNPA3, SASH3, NME4, TSPAN13, HSD17B12, MAN2B1, PSIP1, RNF7, LY6E, SRGN, LBHD1, RPS11, RSRC1, SAMHD1, MRPL57, CITED2, CDK2AP2, CAT, SARAF, RPN1, AZIN1, ABRACL
Column: media-5.xlsx-Sheet1-gene

Genes (177): RPS18, ERH, SERBP1, CNN2, NPM1, RPL10A, EEF1D, EEF2, ATP5F1A, COX8A, UBB, RPS27A, PNISR, CLTA, RPS5, RPL5, SAP18, ARPC4, RPS8, RPS26, RPL34, RPS11, ARPC5, COX4I1, RAC2, APBB1IP, ATP5IF1, PRF1, TPI1, JUNB, CD8A, RPS12, ACTG1, BTG1, COX5A, COX17, UQCR10, HCST, COX5B, RPS23, CD3E, COTL1, DDX5, ARHGDIA, PABPC1, KLRK1, PSMA7, SNRPD1, SSR4, PSMB1, MSN, CD3D, HSPA8, TRA2B, B2M, KXD1, BIN2, PSMB9, LCP1, PSMD8, LAPTM5, NOP53, ARF6, ARPC3, ATP5F1C, NME2, HMGB2, PFN1, CYBA, RANBP1, NDUFB4, GAPDH, SRGN, GNAI2, EIF4A1, EIF4B, TPM3, NDUFB7, RPL9, HNRNPU, CCR7, NAP1L1, CAPZB, DBI, RRM2, PSMB2, KLF6, LSP1, RPS6, SF3B1, RACK1, CORO1A, TSPO, ITGB2, MBNL1, CFL1, IL7R, RPL13A, LY6E, UQCRQ, CD69, SELENOW, LCK, RPS21, PARK7, NDUFS5, TRAT1, BZW1, CCL5, ITGB1, S100A11, ATP5PF, PTPRC, TSC22D3, EIF1, ACTR2, SRRM2, TXNIP, RPS15A, COX20, RPL3, RPL22, SARAF, ANXA2, ACTB, ARHGDIB, NOP10, CTSW, EMP3, CAPG, LGALS1, CNBP, TXNDC17, SLC25A5, ARHGAP15, SEC61B, LEF1, RPL27, UCP2, CLIC1, RAP1B, SKAP1, SUB1, HSP90AA1, TAF10, CD2, ARPC2, CXCR4, FTH1, KRTCAP2, NUCKS1, EZR, SH3BGRL3, ZFP36L2, WDR1, TCF7, EIF3I, ITM2B, RPS3A, RPL35, HNRNPM, LTB, ANXA1, DYNLL1, SELL, CD44, RABAC1, VIM, STMN1, ATP5PB, PSMB4, EPB41, EIF3E, GMFG, KLRB1, EEF1B2, GZMK
Column: media-6.xlsx-Sheet1-gene

Genes (11): PGK1, IFITM1, HMGN1, HMGB1, ARF6, SLC2A3, POLR1D, TRG, IL32, RPL17, PTPN18
Column: media-13.xlsx-Renamed_Genes-New_Symbol

Paper: PMC11142102
